Paper: PMC8147563
Source: Rummagene, which extracts columns of genes from supplementary tables. Genes are given as human symbols even where the study used another organism, and not in the table's order.

Column: jat-28-375.nxml--Primer
Caption: **Table 2**  Antibody for ImmunoblotALK7iNOSIL-6Arg-1KLF4CD36SR-AABCA1ABCG1PPARγGAPDH
Genes (12): ABCA1, ABCG1, ACVR1C, CD36, GAPDH, IL6, IRF4, KLF4, MSR1, MT-CO2, STAT3, STAT6

Column: jat-28-375.nxml--Primary_Antibody
Caption: **Table 2**  Antibody for ImmunoblotALK7iNOSIL-6Arg-1KLF4CD36SR-AABCA1ABCG1PPARγGAPDH
Genes (9): ABCA1, ABCG1, ACVR1C, CD36, GAPDH, IL6, KLF4, MSR1, PPARA
